Paper: PMC9886283 (part 152 of 238)
Gene lists read by software from the paper's tables and supplementary files (Rummagene). Names were converted to human gene symbols, whatever the organism studied; row order is not kept.

Column: Table1.XLSX-target_module_dn_symbol-Unnamed_108
Caption: Click here for additional data file
Genes (2463): AACS AARS1 AASS AATF ABCA1 ABCC2 ABCC3 ABCC6 ABCC8 ABCD1 ABCF3 ABHD10 ABHD11 ABHD17A ABHD17B ABHD3 ABHD8 ACAA2 ACACA ACAN ACBD4 ACD ACHE ACLY ACOT7 ACP6 ACSF2 ACSM5 ACTB ACTL6B ACTR10 ACTR1A ACTR1B ACTR2 ACTR5 ACVRL1 ADA2 ADAM10 ADAM19 ADAM22 ADAM23 ADAMTSL4 ADAP1 ADAP2 ADGRA2 ADGRF5 ADGRG1 ADGRL1 ADGRL4 ADH1C ADH5 ADI1 ADK ADM ADM2 ADNP2 ADO ADPRH ADRM1 ADSL ADSS2 AFAP1 AFF1 AFG3L2 AGAP2 AGFG2 AGPAT1 AGPAT5 AGPS AHCY AHCYL1 AHDC1 AHSA1 AJAP1 AK1 AK2 AKAP10 AKAP11 AKAP17A AKAP5 AKAP8 AKIRIN1 AKR1A1 AKR7A3 ALAS1 ALDH18A1 ALDH1A1 ALDH1A3 ALDH3A1 ALDH3B1 ALDH4A1 ALDH7A1 ALDOA ALG8 ALKBH1 ALOX5AP ALOXE3 ALPK1 ALS2CL AMD1 AMDHD2 AMPD3 AMZ2 ANAPC2 ANAPC5 ANGPTL2 ANGPTL4 ANKH ANKRD27 ANKRD36 ANP32B ANTXR1 ANXA1 ANXA11 ANXA2 ANXA5 ANXA7 AOAH AP1S2 AP2B1 AP2S1 AP5S1 AP5Z1 APBB3 APEH APEX1 APLNR APOBR APOL2 APOL6 APOLD1 ARB2A AREL1 ARF4 ARFGAP1 ARG2 ARHGAP1 ARHGAP10 ARHGAP19 ARHGAP26 ARHGAP29 ARHGAP33 ARHGDIA ARHGEF15 ARHGEF17 ARHGEF7 ARID3B ARID4A ARL1 ARL15 ARL2BP ARL6IP1 ARL6IP4 ARMC6 ARMCX1 ARMCX6 ARMH3 ARNT2 ARPC1B ARPC4 ARPC5L ASCL1 ASF1B ASH2L ASL ASPM ASPSCR1 ASRGL1 ATAD5 ATAT1 ATF1 ATF3 ATF6 ATF6B ATF7IP ATG13 ATG2B ATG9A ATMIN ATOSB ATP13A2 ATP1B1 ATP1B2 ATP1B3 ATP5F1D ATP5F1E ATP5MC1 ATP5MC2 ATP5MC3 ATP5MF ATP5MJ ATP5PD ATP5PF ATP6V0E1 ATP6V1B2 ATP8A1 ATR AURKA AURKB AVEN AVPR1A B2M B3GAT1 B3GAT3 B3GNT4 B4GAT1 B9D2 BAALC BAD BAG2 BAG3 BAG5 BAHD1 BAIAP3 BASP1 BATF3 BAX BAZ1A BBS10 BCAP31 BCHE BCL11A BCL2L1 BCL3 BCL7B BCL9 BCORL1 BEST1 BET1 BICRA BID BIRC5 BLCAP BLK BLM BLMH BLTP2 BLVRA BMI1 BMP1 BMP6 BMP7 BMPR2 BMS1 BNIP3L BOLA1 BPNT2 BRINP1 BRIP1 BSN BTAF1 BTG1 BTG2 BTN2A1 BUB1 BUB3 BUD23 BUD31 C10orf95 C14orf132 C14orf93 C1D C1GALT1 C1QA C1QBP C1orf50 C21orf91 C2CD3 C2CD5 C5AR1 C5orf15 C6orf47 C8orf33 CA2 CA9 CABP1 CACNA1C CACNA1G CACNA1H CACYBP CALB2 CALCRL CALU CAMK1G CAMK2N1 CAMSAP2 CANT1 CAP2 CAPN11 CAPNS1 CAPZA2 CARD10 CARD8 CARHSP1 CASC3 CASP5 CASP7 CASQ2 CAST CAV1 CAVIN1 CAVIN2 CBLB CBLL1 CBR4 CC2D1A CCDC186 CCDC25 CCDC47 CCDC51 CCDC6 CCDC86 CCDC88A CCHCR1 CCNG1 CCP110 CCT3 CCT4 CCT5 CCT7 CD151 CD320 CD4 CD5 CD69 CD79B CD9 CDADC1 CDC20 CDC25A CDC25B CDC25C CDC42 CDC42BPB CDC42EP4 CDC45 CDC50A CDC7 CDH1 CDH15 CDH16 CDH20 CDH8 CDIP1 CDK1 CDK10 CDK18 CDK2AP1 CDK4 CDK7 CDK9 CDKL3 CDKN1A CDKN1B CEACAM6 CEBPD CELF1 CELF3 CEMIP2 CENPA CENPF CENPI CENPM CEP131 CEP162 CEP295 CEP43 CEP55 CEP57 CERS4 CFAP44 CFAP74 CFB CFP CGGBP1 CHCHD2 CHD1 CHD3 CHEK2 CHGB CHI3L1 CHIC2 CHKB CHMP1A CHMP4A CHRNA10 CHTOP CIAPIN1 CIB1 CIRBP CIRSR CISD1 CISH CKS1B CLCN5 CLCN6 CLDN1 CLDN5 CLEC1A CLIC4 CLIP2 CLK2 CLMN CLN6 CLN8 CLTA CLTC CMA1 CMC2 CMTM6 CNDP2 CNKSR1 CNNM1 CNNM2 CNOT1 CNOT4 CNOT7 CNOT9 CNPY2 CNR2 CNTN2 CNTNAP1 CNTNAP2 COA1 COA4 COASY COG4 COIL COL4A4 COL7A1 COL8A2 COL9A1 COL9A3 COLEC12 COLGALT1 COMMD4 CORT COTL1 COX15 COX5A COX6A1 COX6B1 COX6C COX7A2 COX8A CPD CPLANE1 CPNE3 CPNE6 CPT1A CRABP1 CRB1 CREBZF CRK CRLF1 CRLF3 CROCC CRTAP CRTC1 CRY2 CRYL1 CSDC2 CSDE1 CSE1L CSF2 CSF2RB CSK CSNK1A1 CSNK1G3 CSPG4 CSRP1 CSTF2 CTNNBIP1 CTNNBL1 CTNND1 CTSL CTSO CTSS CUBN CUEDC2 CUL7 CUL9 CUTA CUX2 CX3CR1 CXCL3 CXCL8 CXXC4 CYB5R3 CYBA CYC1 CYCS CYFIP1 CYP20A1 CYP4F11 CYREN DAAM2 DAG1 DAP3 DARS1 DBF4B DBR1 DCAF11 DCAF16 DCAF6 DCLRE1A DCPS DCTD DCTN1 DCTN5 DCTPP1 DCUN1D2 DDHD2 DDOST DDT DDX1 DDX11 DDX25 DDX39A DDX5 DDX50 DEF6 DEFB1 DEGS1 DELE1 DENND2B DENR DERA DERL1 DGUOK DHCR24 DHCR7 DHPS DHX15 DHX29 DHX57 DIMT1 DIP2C DIPK1A DLD DLG3 DLL3 DMAC2 DMAC2L DNAAF5 DNAH7 DNAJA3 DNAJB1 DNAJB4 DNAJB5 DNAJB6 DNAJC28 DNAJC3 DNM1L DNMT3A DOC2A DOCK6 DOK3 DOLK DONSON DPAGT1 DPEP2 DPH2 DPM3 DPP4 DPT DPY19L4 DRAP1 DRC11 DRC9 DROSHA DSC1 DSCAM DSCC1 DUOX1 DUS2 DUSP14 DUSP5 DUSP6 DUSP8 DUT DYNC1I2 DYNLT1 DYNLT3 EBNA1BP2 EBP ECD ECM2 ECPAS EDN1 EEF1A1 EEIG1 EFCAB14 EFNA1 EFNB3 EFR3B EFS EHD1 EHMT2 EIF1 EIF2AK1 EIF2B1 EIF2S2 EIF3F EIF4A3 EIF4EBP1 EIF4ENIF1 EIF5 ELAC2 ELAVL1 ELK3 ELOA ELOB ELOVL6 EMC3 EMC6 EMC7 EMC8 EML2 EMP2 EMSY ENDOG ENO1 ENOPH1 ENOX1 ENTREP1 ENTREP3 EPB41L1 EPB41L2 EPHA5 EPHB4 EPHX2 EPRS1 EPS15L1 EPS8L1 ERAL1 ERBB3 ERBB4 ERC2 ERCC6L ERG28 ERN1 ERO1B ESM1 ESRP1 ETAA1 ETFA ETFB ETV3 EVC EXOSC2 EXOSC9 EZH2 F10 F12 F2RL1 F8 FADS2 FAF2 FAIM2 FAM110B FAM111A FAM149A FAM149B1 FAM162A FAM168A FAM168B FAM193B FAM3A FAM53B FAM53C FANCA FANCI FARP1 FASTKD3 FASTKD5 FAU FBL FBLN1 FBLN2 FBLN5 FBN1 FBXO21 FBXO28 FBXO40 FBXO46 FBXO7 FBXW4 FCGR2B FCGR2C FEN1 FERRY3 FEZF2 FFAR3 FGF9 FGFBP1 FGL2 FH FHL5 FIBP FIG4 FIS1 FKBP10 FKBP1A FKBP1B FKBP3 FLT1 FMNL1 FMOD FMR1 FN3KRP FOSL1 FOXF2 FOXJ2 FOXN1 FOXO4 FPR3 FRG1 FRMPD1 FRS2 FSTL1 FTL FUBP3 FUT2 FUT8 FUT9 FXYD3 FZD1 FZD4 FZD9 G3BP1 G6PD GAB1 GABRA4 GABRA5 GABRG2 GAD2 GAGE1 GAL3ST4 GALE GALNT2 GAPVD1 GAS2 GAS2L1 GBE1 GBX2 GCH1 GCKR GCN1 GCNT1 GDAP2 GDF15 GDI2 GDPD2 GDPD3 GEM GEMIN2 GEMIN4 GFUS GIGYF2 GINS1 GJA1 GJC1 GK GLB1 GLI3 GLMN GLO1 GLOD4 GLRX GLRX3 GLUD1 GLUD2 GLYR1 GMDS GMFG GMPPA GMPR GNAI2 GNAI3 GNAS GNB2 GNG11 GNG13 GNL3 GNL3L GNPDA1 GOLPH3 GON4L GORASP2 GOSR2 GPALPP1 GPATCH1 GPATCH2 GPHN GPR132 GPR137B GPR157 GPR39 GPR63 GRAMD1B GRAP2 GRB14 GRIN1 GRK5 GRP GRWD1 GSDMB GSK3B GSPT1 GSS GSTA1 GSTM3 GSTM4 GSTZ1 GTF2A2 GTF2H1 GTF2H4 GTF2H5 GTF3A GTF3C1 GTF3C5 GTPBP1 GTPBP2 GTPBP3 GTPBP4 GTPBP8 H1-10 H2AX H2BC11 H3-3B H6PD HAAO HADH HAND2 HAPLN1 HAPLN2 HARS1 HARS2 HAT1 HAX1 HCFC1R1 HDAC2 HDAC3 HDDC2 HDGFL3 HEATR1 HEATR3 HECTD3 HERPUD1 HEXA HEXB HGH1 HIBCH HIC1 HIGD1B HIGD2A HINT1 HIPK1 HMCES HMG20B HMGB1 HMGB2 HMGCL HMGCS1 HMGN4 HMGN5 HMGXB3 HMOX2 HNRNPAB HNRNPD HNRNPF HNRNPH3 HNRNPU HNRNPUL1 HOXB3 HOXB7 HOXC4 HOXD9 HPD HPF1 HPRT1 HPS1 HPSE HRAS HRH3 HS1BP3 HSBP1 HSD17B10 HSD17B4 HSDL2 HSF2 HSP90AA1 HSPA14 HSPA1L HSPA2 HSPA8 HSPB1 HSPB3 HSPD1 HTATSF1 HTR1E HYAL1 HYAL3 HYAL4 IARS2 IBTK ICAM3 ICMT ICOSLG IDH3A IDH3G IDI1 IDO1 IER3 IFIT3 IFNGR2 IFRD2 IFT38 IFT56 IFT70A IGF1 IGF1R IGF2R IGFBP5 IGFBP7 IGSF3 IL18R1 IL23A IL32 IL33 IL36R IL4R ILK IMP3 IMPA2 IMPDH1 IMPDH2 ING3 INKA2 INPP4B INPPL1 INTS1 INTS14 INTS6 IPO8 IPO9 IPPK IQSEC2 IRAK4 IRF2 ISOC2 ITFG1 ITGA10 ITGA7 ITGB1BP1 ITM2C ITPKC ITPR2 ITSN1 IVD JADE1 JADE2 JAG2 JAK3 JMJD6 JPT1 JUND KALRN KANSL2 KARS1 KAT6A KAT7 KATNB1 KATNIP KCNAB2 KCNC4 KCNH6 KCNJ12 KCNJ9 KCNK15 KCNK7 KCNN1 KCNN3 KCNS3 KCTD5 KCTD9 KDELR1 KDELR3 KDM3A KDM4C KDM4D KDM6B KDM8 KDR KDSR KEAP1 KERA KHDRBS1 KHDRBS2 KHDRBS3 KIAA0232 KIAA0319 KIAA0513 KIAA1549L KIDINS220 KIF11 KIF15 KIF18B KIF1B KIF2C KIF3B KLC2 KLF10 KLF4 KLF5 KLF8 KLHDC10 KLHDC2 KLHDC3 KLHL29 KLHL4 KLK1 KLK7 KLRC3 KMO KMT2B KMT5B KNL1 KNOP1 KNTC1 KPNA2 KPNA5 KPTN KRCC1 KREMEN2 KRI1 KRT10 KRT32 KRT37 KRT76 KTN1 L3MBTL1 LAG3 LAMA3 LAMB4 LAMC1 LANCL1 LAP3 LAPTM5 LARP4 LASP1 LBR LDHA LETMD1 LFNG LGALS1 LGALS3BP LGALS4 LGALS8 LGI1 LGMN LHPP LIG1 LILRA4 LILRB2 LIMD1 LIMD2 LIN37 LINS1 LIPA LLGL1 LMBR1L LMBRD1 LMCD1 LMNB1 LMNB2 LMO3 LNPEP LONP1 LOXL1 LPAR3 LPAR6 LPGAT1 LPIN1 LPXN LRBA LRCH3 LRP10 LRP12 LRP3 LRRC15 LRRC23 LRRC42 LRRC59 LRRTM4 LSM2 LSM4 LSM5 LSM7 LSM8 LTB4R LY6E LY6G6C LY6H LY96 LYPLA1 LYRM2 MAB21L1 MACIR MACO1 MACROD1 MAD2L1 MAD2L1BP MADCAM1 MAGED1 MAGEL2 MAK16 MAML1 MAN1A2 MANBA MAP1S MAP2K4 MAP2K6 MAP2K7 MAP3K3 MAP3K4 MAP3K6 MAP3K7 MAP4 MAP4K4 MAP7 MAPK10 MAPK1IP1L MAPK7 MAPK8IP2 MAPK8IP3 MAPK9 MAPKAPK5 MAPRE1 MAPRE2 MAPRE3 MARCKS MAST2 MATCAP2 MBNL1 MBOAT7 MBTD1 MBTPS2 MC4R MCCC2 MCF2 MCFD2 MCM2 MCM5 MCM9 MCMBP MCPH1 MCRS1 MECOM MECP2 MED1 MED14 MED17 MED24 MEF2D MELK MEOX1 MERTK MEST MET METAP1 METTL17 METTL22 METTL25B METTL8 MFAP1 MFAP2 MFN2 MGAT2 MGAT3 MGAT4C MIA3 MICAL2 MICU1 MID2 MIER2 MIF MINDY2 MITF MKI67 MKNK1 MKRN2 MLEC MLLT11 MLST8 MLXIP MMP17 MMP19 MMP27 MMP28 MMP9 MMRN2 MOAP1 MOB1A MOCS1 MOG MORF4L2 MOSPD1 MPG MPHOSPH6 MPHOSPH9 MPP2 MPPED1 MPPED2 MPRIP MPST MRFAP1L1 MRPL12 MRPL13 MRPL16 MRPL17 MRPL19 MRPL23 MRPL24 MRPL28 MRPL46 MRPL58 MRPS12 MRPS16 MRPS27 MRPS28 MRPS30 MRPS35 MRPS7 MRTFA MSR1 MSRB1 MSRB2 MT2A MTA1 MTCL2 MTDH MTF2 MTHFD1 MTHFD2 MTIF2 MTMR3 MTMR4 MTSS2 MUC5B MVD MXRA5 MYBL2 MYC MYCBP MYCL MYCT1 MYDGF MYG1 MYH7B MYL12A MYL12B MYL4 MYL6 MYNN MYO10 MYO7A MYOZ1 N4BP3 NAA15 NAA50 NAB1 NACA NALF2 NAP1L1 NAP1L4 NARS2 NAT10 NAV3 NBL1 NBN NBR1 NCAM1 NCAPD3 NCAPG NCAPG2 NCAPH NCAPH2 NCBP2 NCF2 NCK1 NCKIPSD NCOR2 NCS1 NDC1 NDEL1 NDRG2 NDUFA1 NDUFA8 NDUFAF3 NDUFB3 NDUFS4 NDUFV1 NDUFV2 NEB NECAB2 NEK9 NELFB NELFCD NELL1 NEMP1 NENF NET1 NEU1 NEU3 NEUROD2 NF1 NFATC1 NFATC3 NFE2L3 NFIX NFKB1 NFS1 NGDN NGF NHEJ1 NHERF1 NHERF2 NHLH2 NHLRC2 NHP2 NIBAN1 NIP7 NIPA2 NIPBL NIPSNAP1 NISCH NIT1 NLGN3 NME5 NMT1 NNAT NNMT NNT NOAZFP NOC2L NOCT NOL8 NOLC1 NOP10 NOP14 NOP16 NOP56 NOTCH2 NOVA2 NPAS2 NPC1 NPC2 NPDC1 NPLOC4 NPM3 NPTX1 NPTX2 NPY1R NQO1 NR2C2 NR2F2 NR4A3 NRCAM NRDE2 NRIP1 NRN1 NRP2 NRSN2 NRXN3 NSA2 NSG1 NSG2 NSL1 NSMF NSUN5 NT5DC2 NTAQ1 NTF3 NUCB1 NUCKS1 NUDC NUDCD3 NUDT1 NUP107 NUP188 NUP205 NUP210 NUP37 NUP43 NUP50 NUP85 NUP88 NUP98 NUSAP1 NVL OAT OAZ1 OBI1 ODC1 OGFOD1 OGN OLA1 OLAH OLFML2B OLFML3 OPCML OPLAH OPTN OR10H3 OR12D3 ORAI2 ORAI3 ORC2 ORC5 ORMDL2 OSBP2 OTUD3 OXA1L OXCT1 OXLD1 OXSM OXSR1 P2RY10 PAAF1 PACSIN2 PADI2 PAFAH1B1 PAFAH1B3 PAICS PAK4 PAK5 PALS1 PAM PAMR1 PAPPA PARD3 PARM1 PARP11 PARP2 PARPBP PATZ1 PAWR PBLD PCBD1 PCDH12 PCDH17 PCDH8 PCDHA9 PCDHGC3 PCGF2 PCM1 PCMT1 PCMTD2 PCNA PCNX2 PCOLCE2 PCSK5 PCYOX1L PCYT1A PCYT1B PDCD5 PDE1B PDE4A PDE5A PDE7B PDGFB PDGFRA PDGFRB PDHX PDIA2 PDIA6 PDK3 PDLIM2 PDS5A PDSS1 PDSS2 PDXK PDYN PEBP1 PEMT PEPD PERP PES1 PFAS PFDN4 PFDN5 PFKP PFN1 PGAM1 PGAP2 PGLS PGM1 PGPEP1 PGRMC1 PHF24 PHKA2 PHKG1 PHLDA3 PHLPP1 PHYH PHYHIP PI4KA PIAS3 PIBF1 PIGF PIGG PIGQ PIK3C2G PIK3CA PIK3CD PIK3CG PIK3IP1 PIKFYVE PILRB PIM1 PIN1 PIN4 PITPNM1 PITX2 PKD1 PKIA PLA1A PLA2G15 PLA2G4A PLA2G7 PLAA PLAC8 PLAGL1 PLAUR PLCE1 PLCG1 PLCH2 PLCXD1 PLEKHA6 PLEKHH3 PLEKHM1 PLEKHM2 PLEKHO2 PLK1 PLK4 PLOD3 PLPP2 PLS1 PLSCR3 PLVAP PLXNA3 PMEPA1 PMF1 PML PNO1 PNP PNPLA4 PNPO PODXL PODXL2 POFUT1 POLA2 POLD1 POLR1F POLR2C POLR2D POLR2I POLR2L POLR3D POLR3E POLR3K POMP POMT1 POMT2 POP4 POP5 POP7 POR POU3F2 PPA2 PPARA PPCDC PPCS PPFIA2 PPIC PPIE PPIH PPIL2 PPM1A PPOX PPP1CA PPP1R12A PPP1R12B PPP1R16B PPP1R2 PPP1R37 PPP1R8 PPP2R1A PPP2R2A PPP2R2B PPP2R3A PPP2R3C PPP2R5E PPP4R1 PRCP PRDM1 PRDM4 PRDM5 PRDX4 PRKAA1 PRKACA PRKAG1 PRKCG PRKCZ PRKG1 PRKX PRMT1 PRMT5 PRPF18 PRPF31 PRPF4 PRPSAP1 PRR13 PRR16 PRR5 PRRC2A PRRC2B PRSS21 PRSS23 PRSS3 PRSS53 PRUNE2 PSIP1 PSMA1 PSMA3 PSMA4 PSMA5 PSMA6 PSMB1 PSMB2 PSMB4 PSMB5 PSMB6 PSMB7 PSMD12 PSMD4 PSMD5 PSMD8 PSMD9 PSME1 PSME3 PSME3IP1 PSME4 PSMG1 PSRC1 PTBP1 PTDSS1 PTER PTGFR PTMA PTMS PTP4A2 PTPN12 PTPN2 PTPN22 PTPRA PTPRB PTPRK PTPRO PTPRT PTTG1 PUF60 PUS7 PUS7L PWP1 PYCR1 PYGB PYGL PYGM PYROXD1 QDPR QKI QPRT QTMAN R3HCC1 R3HCC1L R3HDM4 RAB11FIP5 RAB1B RAB4A RAB5A RAB6B RABEPK RAC1 RACGAP1 RAD23A RAD51 RAE1 RALA RALGPS2 RAN RANBP1 RANBP10 RANBP3 RAP1A RAPGEF4 RASAL1 RASGRP3 RASL12 RASSF4 RBBP6 RBL2 RBM10 RBM14 RBM15 RBM23 RBM26 RBM34 RBM4 RBM42 RBMS3 RBPJ RCAN2 RCBTB2 RCHY1 RECQL4 REL RELB RENBP RETREG2 RETSAT RFC2 RFC3 RFC4 RFK RFWD3 RFX2 RGCC RGN RGP1 RGS1 RGS13 RHBDF2 RHBDL1 RHEB RHOA RHOBTB2 RHOT1 RIC3 RIGI RIMS1 RIMS2 RING1 RIOX2 RIPK2 RIT2 RITA1 RLIG1 RMDN1 RNASEH2A RNASET2 RND1 RNF10 RNF103 RNF125 RNF126 RNF138 RNF167 RNF19A RNF208 RNF216 RNF220 RNMT RNPEP RNPS1 RPA1 RPA4 RPAP2 RPH3A RPIA RPL11 RPL12 RPL13A RPL14 RPL15 RPL19 RPL23A RPL27 RPL27A RPL28 RPL29 RPL30 RPL31 RPL36 RPL36AL RPL37 RPL4 RPL6 RPL7A RPLP1 RPLP2 RPN1 RPP30 RPP38 RPP40 RPS12 RPS14 RPS15A RPS19 RPS2 RPS20 RPS21 RPS24 RPS25 RPS27 RPS27L RPS29 RPS3 RPS3A RPS4X RPS4Y1 RPS6 RPS6KA4 RPS6KA6 RPSA RRAGA RRAGD RRM1 RRM2 RRP15 RRP1B RSL24D1 RSRP1 RSU1 RTF2 RTN1 RTN2 RTN3 RTRAF RUFY3 RUNX1T1 RUVBL1 RUVBL2 RWDD2B RYR1 S100A11 S100A13 S100A6 S1PR5 SACM1L SACS SAMD4B SAMM50 SAMSN1 SAP30L SAR1B SARDH SAV1 SCAMP2 SCAMP4 SCAND1 SCARB1 SCD SCML2 SCN2B SCN4A SCN7A SCN8A SDC1 SDHB SDHC SDR39U1 SEC13 SEC31B SEC61A1 SECISBP2L SECTM1 SEH1L SELENOT SEMA3A SEMA3G SEMA4C SEMA5A SEMA6C SENP6 SENP7 SERBP1 SERINC5 SERPINA5 SERPINB13 SERPINB6 SERPINE2 SERPINH1 SERPINI1 SETDB1 SF1 SF3A1 SFPQ SFRP5 SFXN1 SGCB SGCE SGSM3 SH2D3A SH3BP5 SH3TC2 SH3YL1 SHANK2 SHB SHCBP1 SHLD2 SHROOM2 SIAH2 SIGLEC8 SIGLEC9 SIK3 SIN3B SIPA1L1 SIRT2 SIRT4 SIRT5 SIRT6 SIT1 SKA1 SKAP2 SKIC2 SKP1 SLAMF8 SLC12A8 SLC14A1 SLC16A4 SLC16A6 SLC17A6 SLC1A1 SLC1A6 SLC22A17 SLC22A5 SLC25A11 SLC25A3 SLC25A32 SLC25A37 SLC25A4 SLC25A46 SLC26A2 SLC26A4 SLC27A6 SLC29A3 SLC2A6 SLC2A9 SLC34A2 SLC35B1 SLC35D2 SLC35F2 SLC35F6 SLC39A1 SLC39A4 SLC44A4 SLC4A3 SLC4A8 SLC52A2 SLC67A2 SLC6A6 SLC6A9 SLC7A1 SLC7A10 SLC7A4 SLC8A1 SLC8B1 SLC9A7 SLC9A8 SLIRP SLIT3 SLITRK3 SMARCB1 SMARCD1 SMC2 SMC4 SMC5 SMG1 SMIM7 SMO SMTN SMYD5 SNAPC5 SNCG SND1 SNRNP27 SNRPA SNRPA1 SNRPB SNRPB2 SNRPD1 SNRPE SNRPF SNRPG SNRPN SNTB2 SNX10 SNX16 SNX17 SNX19 SNX6 SNX7 SOCS3 SOD1 SORBS3 SORT1 SOS1 SOX17 SOX18 SP110 SP140 SP140L SPACA9 SPAG16 SPAG5 SPAST SPATA2 SPATS2L SPCS3 SPDEF SPIDR SPOCK1 SPOCK3 SPOP SPR SPRYD7 SPSB1 SPTB SPTBN5 SQSTM1 SREBF2 SREK1 SRF SRM SRPRB SRSF11 SRSF3 SRSF5 SRSF7 SSBP1 SSBP3 SSNA1 SSR1 SSR2 ST3GAL1 ST6GAL1 ST7 ST8SIA5 STAMBP STARD13 STAT6 STAU1 STC2 STEAP1B STK25 STMN1 STOM STOML2 STON1 STRADA STUB1 STX16 STX7 STXBP1 STXBP2 SUB1 SUCLG1 SUGCT SULF1 SULT1A2 SUN2 SUPT16H SUPT5H SURF2 SUSD4 SUSD6 SUV39H1 SUZ12 SVEP1 SYN1 SYNCRIP SYNE1 SYNGR1 SYNGR2 SYPL1 SYT13 SYT17 TACC3 TACO1 TAF13 TAF1B TAF6 TAF6L TAF9 TASOR TATDN2 TAX1BP3 TBC1D22A TBC1D8B TBC1D9B TBCD TBL1X TBL2 TBPL1 TBX6 TCEA2 TCERG1 TCF21 TCIM TCIRG1 TCN1 TCN2 TDG TDP2 TDRKH TEAD4 TEF TENM3 TENT4A TERF1 TESC TESK1 TET3 TEX14 TFB2M TFDP1 TFDP2 TGFA TGFBI TGM2 TGS1 THAP7 THBS3 THBS4 THEMIS2 THG1L THNSL2 THOC2 THOC6 THOC7 THOP1 THRA THUMPD2 TIE1 TIGAR TIMM10 TIMM17A TIMM50 TIMM8A TIMM8B TIMM9 TIMP1 TIPRL TJAP1 TJP1 TKT TM7SF2 TM9SF3 TMCO1 TMED1 TMED10 TMED2 TMED3 TMEFF1 TMEM106C TMEM109 TMEM11 TMEM121 TMEM127 TMEM144 TMEM151B TMEM160 TMEM161A TMEM177 TMEM184B TMEM254 TMEM258 TMEM260 TMEM39A TMEM40 TMEM50A TMEM51 TMEM59L TMEM63A TMEM70 TMEM74B TMEM80 TMEM8B TMEM97 TMF1 TMOD3 TMPO TMPRSS3 TMT1A TMX1 TMX2 TMX4 TNFAIP1 TNFAIP3 TNFRSF17 TNFRSF21 TNFRSF25 TNIP1 TNNT1 TNPO1 TOB1 TOMM34 TOP1 TOP2A TOP2B TOR3A TP53 TP53AIP1 TP53BP1 TP53BP2 TP73 TPI1 TPO TPPP TPR TPX2 TRA2B TRAF6 TRAFD1 TRAM2 TRAP1 TRAPPC12 TRAPPC13 TRAPPC14 TRAPPC3 TRAPPC4 TREM2 TRIB1 TRIB3 TRIM2 TRIM21 TRIM25 TRIM33 TRIM37 TRIM38 TRIM62 TRIP12 TRMT11 TRMU TRPC6 TRPM1 TRPM4 TSC22D2 TSC22D3 TSEN2 TSEN34 TSG101 TSGA10 TSN TSPAN2 TSPOAP1 TSR3 TTBK2 TTC22 TTC27 TTC33 TTI1 TTLL1 TTLL7 TUBA1B TUBB TUBB3 TUBB4B TUBG1 TUBGCP2 TUBGCP3 TUFM TUFT1 TUSC3 TWF2 TXLNA TXN TXN2 TXNDC9 TXNL4A TYMS U2AF2 U2SURP UAP1 UBA2 UBA52 UBAP1 UBE2A UBE2B UBE2C UBE2D2 UBE2D4 UBE2G1 UBE2G2 UBE2K UBE2S UBE2Z UBE3C UBE4A UBOX5 UBP1 UBQLN2 UBR2 UBXN7 UCHL5 UCK2 UCP3 UFM1 UGDH ULK1 UMPS UNC45A UNC50 UNC5C UNC93B1 UPF2 UPF3B UQCR10 UQCRFS1 URI1 URM1 UROS USB1 USE1 USF2 USP1 USP10 USP11 USP18 USP2 USP27X USP34 USP48 UTP11 UTP14A UTP18 UTP25 UTP3 UVRAG VAMP3 VAPA VAPB VASP VBP1 VCL VCPIP1 VCPKMT VDAC1 VDAC2 VGLL4 VHL VIM VNN1 VOPP1 VPS13B VPS13C VPS16 VPS26A VRK1 WAC WAPL WASHC5 WBP11 WBP4 WDR1 WDR12 WDR13 WDR25 WDR3 WDR43 WDR59 WDR70 WDR82 WFDC1 WLS WNT11 WNT7A WTAP XBP1 XCL1 XPO6 XRCC1 XRCC5 YARS1 YIF1A YJU2 YJU2B YKT6 YLPM1 YME1L1 YRDC YTHDF2 YWHAE YWHAQ YWHAZ ZBP1 ZBTB14 ZBTB22 ZBTB32 ZBTB39 ZC2HC1C ZC3H15 ZC3H7B ZCCHC24 ZCWPW1 ZDHHC24 ZFHX4 ZFP36L2 ZFP64 ZFP69B ZFPL1 ZFPM2 ZFR ZFR2 ZHX2 ZKSCAN4 ZKSCAN8 ZMYM2 ZMYM4 ZMYND8 ZNF10 ZNF106 ZNF107 ZNF112 ZNF154 ZNF16 ZNF207 ZNF212 ZNF215 ZNF217 ZNF225 ZNF235 ZNF253 ZNF254 ZNF263 ZNF280B ZNF282 ZNF324 ZNF331 ZNF33B ZNF350 ZNF419 ZNF44 ZNF444 ZNF45 ZNF451 ZNF460 ZNF506 ZNF536 ZNF550 ZNF592 ZNF667 ZNF696 ZNF75D ZNF813 ZNF839 ZNHIT3 ZSCAN16 ZSCAN32 ZWINT
